Source: Rummagene, which extracts columns of genes from supplementary tables. Genes are given as human symbols even where the study used another organism, and not in the table's order.

Genes (6): TUBB, MYC, CDKN1B, CCNE1, STAT3, JUN
Column: 41408_2025_1299_MOESM1_ESM.docx-5-Genes

Paper: PMC12084331
